Source: Rummagene, which extracts columns of genes from supplementary tables. Genes are given as human symbols even where the study used another organism, and not in the table's order.

Genes (11): EIF2AK3, PPP1R15A, BAX, SOD1, CAT, DDIT3, LPO, HSPA5, ATF4, ROS1, APAF1
Column: 41598_2025_Article_93997.nxml-Table_1-Parameters

Genes (7): EIF2AK3, APAF1, ATF4, DDIT3, PPP1R15A, HSPA5, BAX
Column: 41598_2025_93997_MOESM1_ESM.pdf-0-Name_of

Paper: PMC12084320
